Paper: PMC8277759
Source: Rummagene, which extracts columns of genes from supplementary tables. Genes are given as human symbols even where the study used another organism, and not in the table's order.

Column: v1.xml-Table_1-Gene
Genes (50): BARX1 FGFR2 FOXP4 CTNNB1 BMP4 SOX4 SHH TCOF1 RAB25 MKKS ITGB4 PLEC MID1 ITGA6 NOG IFT172 WDR35 CHD7 SMARCD1 WBP11 MYCN ISL1 RIPK4 WDPCP NKX2-1 EFTUD2 SALL1 GDF6 RAB11A FBN2 ERCC4 TBX1 SOX2 PTEN MEOX2 ZIC3 GDF3 YY1 GLI3 FREM2 SPECC1L SEMA3E RBM8A DYNC2H1 FLNA MDM2 PCSK5 FOXF1 ROBO2 EFNB2
